Paper: PMC12436193
Gene lists read by software from the paper's tables and supplementary files (Rummagene). Names were converted to human gene symbols, whatever the organism studied; row order is not kept.

Column: 44161_2025_698_MOESM14_ESM.xlsx-ExFig_7G-Unnamed_0
Genes (726): GAPVD1, ARMC8, TRIM33, DNM3, CLIP1, ELN, PLCB4, LATS2, FGF14, ENG, HDLBP, RABEP1, MN1, SPIRE1, PDXDC1, TCF25, PLEKHA2, EYS, PDE4D, PDE5A, LRMDA, COMMD1, FOS, USP53, DENND6A, AKAP13, GALNT7, YLPM1, ARL15, ZBTB35, GAS7, VMP1, MAML3, LDB2, GFPT2, NR4A1, PDE8A, CYSTM1, FOXO1, LIMA1, SETD5, PDE7B, UBE2R2, COL14A1, ANKHD1, SRSF5, UACA, NAALADL2, UBE2W, OSBPL9, PDE1C, CDK17, SRRM1, RAB6A, SPTAN1, AGPS, MAPK8, TOP6BL, MAPK1, ZEB1, GCC2, PXDN, USO1, NUP153, CDC42BPB, KANSL1L, SECISBP2, RALGAPA1, KRIT1, CUL4A, SPARCL1, CEP95, RAPH1, DENND5B, ABR, ITSN1, REV1, YTHDC2, PAPPA, MATN2, RNF115, PDE3B, LSM14A, RDX, GFPT1, LMNA, TMBIM4, PCM1, PCNX4, DMXL1, UBR1, TENM4, VPS53, REPS1, MTREX, OGT, CLK1, ANKRD10, TNS3, ITCH, SERINC5, HECTD1, ANKRD44, SIK3, SH3PXD2A, DDX39B, MYO1D, KDM4B, CAMK1D, EVA1C, KLC1, MECP2, NRK, DYNC1LI2, U2SURP, SMCHD1, ENOSF1, PRKD3, COL6A1, CBFA2T2, C11orf58, TRA2B, TNXB, STX8, UBR4, ATXN1, ESR1, KPNA1, CUL5, ANXA5, FKBP5, KIF1B, PWWP2A, ACSL3, MICU2, HERC4, URI1, POGZ, LHFPL2, ECHDC2, EMP2, SCN7A, GBF1, WSB1, KIF13B, RNF168, BPTF, UBXN4, ZNF708, HP1BP3, CSNK1A1, TAF1D, CDK8, PALLD, DDX6, ASPN, COPA, PAFAH1B1, FREM1, MSI2, MIER1, RALGAPB, NUP98, SETX, HMCN2, TIAL1, JARID2, TNRC6C, P4HA1, CALU, BICRAL, PDLIM3, ZNF83, GGNBP2, RNF144A, TNRC18, SRPK2, PLD1, AMOTL1, MYH10, CDK12, F2R, GPATCH8, HNRNPU, UBE2D2, LRCH3, KIAA1755, GOLM2, ATP8B1, TMEM165, ASB3, EVL, TUT7, SPON2, PLXDC2, TNS1, ACSM3, FAR1, NID1, STXBP1, FRS2, DHX36, COL4A2, CHD2, XPO4, CCNI, SMURF2, PGAP1, MPHOSPH8, NEMF, PTPN13, SERPINF1, PSD3, PPP6R2, ROR1, ESYT2, PHF20, LTBP1, SEC23A, PRKAR2A, EEA1, ANKAR, ANXA2, MARCHF7, CD99, ZFYVE16, ARMH4, DOCK5, AGAP1, NCOR1, ANKRD36B, SRPX2, SRSF11, HNRNPM, RBM6, PER1, PIK3C2A, PLEKHH2, STAT3, SKIL, NTN4, SLAIN2, LUC7L, SH3BP5, FBXO11, CCDC171, BDP1, JMJD1C, AGO3, PLEKHA6, RABGAP1, APPL2, PKP4, DOP1A, MSRB3, HEYL, MAPK10, CSNK1G1, AKAP12, ZRANB2, SMURF1, YWHAE, NRF1, SIK2, PHACTR2, GPBP1, BOD1L1, CASK, KLF12, RUNX1, HEATR5A, NUMB, POSTN, COLGALT2, PKNOX2, DENND5A, IQGAP1, DCAF8, GPBP1L1, SRSF4, NKTR, APCDD1, RNF111, SREK1, SLC30A9, CCN2, ITPR1, COL24A1, PACS1, CUL3, DIDO1, UBAP1, AKAP9, CDR2, KALRN, LTBP2, PHLDB1, BMPR2, EMP1, CBR4, CREB3L2, STK24, WWC2, CHD9, USP9X, ARMCX4, SON, DCAF10, COL5A2, ENAH, COL5A1, ATAD2B, TSC22D2, CEP112, SS18, MTA3, ATXN2, RAP1A, TDRD3, REEP3, ABTB2, INO80D, COL1A2, CCND3, ARHGAP22, CIRBP, ABCA1, CC2D2A, PRICKLE1, TBX20, FAM114A1, CCAR1, SENP6, RABGEF1, RNF169, NFKBIZ, CALD1, STXBP5, COPB1, ANK2, PIP5K1A, PPP3CB, ZMYM2, JAK1, ASXL1, ANKS1A, RBFOX1, CENPC, ATXN7, ZNF207, SLC39A11, IL1RAPL1, CTNND1, TPR, ACYP2, NCOR2, RAP1B, CTDSPL2, HIPK3, RAB11A, ACIN1, HNRNPDL, COL3A1, CCDC88A, FNBP4, HERC1, RBMS2, TACC1, EVI5, CCDC102B, TFCP2, PRKCE, HSPG2, PLCE1, NCALD, R3HDM2, NSRP1, FNDC3A, NF1, TULP4, SPART, DPYSL3, FRMD4B, CRY1, CAMTA1, RRBP1, KIAA0319L, FNBP1, SPG11, CGGBP1, LAMA4, THBS4, PPFIBP1, PDE10A, ANKRD11, RNF216, PCSK6, PPP1R12A, DDX17, TAF15, PCOLCE2, ZNF721, CLASP2, HNRNPA2B1, RNF38, SLC60A2, FOXK2, USP54, ADK, MGP, DDX46, SCFD1, PRKN, ATRN, SPIN1, RFTN2, DSE, ZMYM4, ARFGEF2, SNX6, PTPRS, FOXJ3, AFF4, SLF2, TANC2, DNAJC1, YWHAZ, BTBD7, GNA14, LTBP3, TM2D1, PHACTR4, N4BP2L2, TLL2, SNX14, RAD51B, RNF19A, PLXDC1, LUC7L2, TMEM87A, SMOC2, MED13, ZNF292, SP100, DYNC1H1, ANKH, SPPL2A, GNB1, SOX6, SLK, RNF213, MICU1, TRIP12, YAF2, APPBP2, FCHSD2, UBR2, TENT2, COL8A1, MDM4, RBBP6, ATP10D, RAD23B, LAMB1, SCLT1, LUM, SOS2, FN1, VAPA, BTAF1, UAP1, TM9SF3, ABL1, LRRFIP1, UBE2K, FBXW11, HIVEP2, CAPZB, BIRC6, FIGN, CYP20A1, TUBB6, TAF1, BTBD9, IFNGR2, ZNF423, DNM1, THOC2, ABI1, MRTFA, BRD10, PTBP2, CD46, KLHL29, PIAS1, ADAM17, PPM1B, ASAP1, DDAH1, DENND2B, ZHX3, CWF19L2, DENND4A, MSH3, LARP4B, HNRNPH1, SGIP1, COL4A4, SEC63, ANKRD36C, PLAGL1, RSRP1, HNRNPD, DDX5, DYNC2I1, UBE2E2, DENND2A, MON2, CPLANE1, LPCAT2, CTDSPL, NPHP3, SLC35F5, TENT5A, KAT6B, USP15, TRRAP, ARIH1, KLF13, FILIP1L, COA1, GTF2I, LUC7L3, SHLD2, TLE4, PHYKPL, CLINT1, EFR3A, CCNL2, SOBP, AFAP1, MAP3K2, MRC2, ZFR, RASA1, ZFHX3, PTPN9, ZNF609, THRAP3, SLC20A2, DUSP16, MAP1B, KIAA0232, PHF20L1, CCDC80, ABI2, CYTH3, GATAD2B, SPATS2, PPP2R3A, ZFYVE9, SRRM2, NIN, ANAPC5, PNISR, CCNL1, COL18A1, MAP4, ZNF91, RBMX, ZSWIM6, BICD1, ATL2, GOLGB1, FAM13B, CPQ, CRISPLD2, ARFGEF1, SAMD4A, TRPC1, PLPP1, FARP1, RORA, ARID4B, GXYLT2, TGFBR1, SENP7, GATA6, GDI2, TRPC4AP, GSN, PDE7A, RBM25, ECM2, JAK2, DNAAF9, PAK2, PITPNB, CNOT1, PSME4, WWOX, HMGB1, ARGLU1, IQSEC1, KDM3B, SF1, FRMD4A, SF3B1, RANBP2, HNRNPH3, PEAK1, NBEAL1, SEC31A, HNRNPR, IGFBP5, MGA, MAN2A1, CHD1, THUMPD1, EDA, CLMP, KHDRBS1, CCDC7, BAZ1B, AHI1, BCLAF1, JAZF1, RAD50, CTNNB1, MLXIP, PRDM2, PBRM1, WDPCP, RHOQ, NUMA1, ETNK1, XRRA1, CFH, RBM39, EDIL3, MACF1, CHSY3, MTUS1, USP47, GATAD1, FUBP1, CYP1B1, TRIO, CYFIP1, HGSNAT, NRXN3, LDLRAD4, SKI, HECTD4, COL4A3, WDR33, SAMHD1, LMO4, CAPN7, NPAS3, NOD1, IGF1, EPC1, ELL2, FBXL20, SPARC, ITIH5, XAF1, NFIC, KDM2A, GLS, FUS, COL12A1, ROBO1, CDH19, SHOC1, ACSM1, BACH2, HTT, ATP9B, SFPQ, TNRC6A, AXL, SULF1, MFGE8, EXT1, CALCOCO2, ELF1, MFAP5, RAF1, SVIL, ITGA11, PPP1CB, PRKRIP1, SEPTIN11, FBXL5, APBB2, YWHAQ, HEATR5B, TUT4, B4GALT1, RBL2, SGCE, TSC22D3, SMC5, GLI2, ANTXR1, FGFR1, BABAM2, CDC27, RPRD2, GPC6, RAB3GAP2, MSN, SYNE1, FERMT2, MIGA1, SNRNP70, TTC3, ANKRD13C, PODN, MEF2A, AFF3, SERPINE2, AP2B1, ANKUB1

Column: 44161_2025_698_MOESM14_ESM.xlsx-ExFig_7H-Unnamed_0
Genes (951): WNK1, SPPL3, TET2, PTAR1, CEP85L, ZNF800, ASAP3, KHDRBS3, MPZL1, SDK1, NR3C2, PPP3CA, TASOR2, SMAD5, ZCCHC7, USP33, FBH1, SPATA6, CAST, ADH1B, TRAM2, STARD13, LMAN1, WIPF1, RABGAP1L, SERINC3, WWP1, LMO3, CCNT2, LRP1, GLI3, HELZ, RSU1, ADAMTS17, SWAP70, MRTFB, ABCC4, CCNY, MIPOL1, TAF3, PTGES3, GHR, TATDN1, ITPR2, SEC24B, CACHD1, MAN1C1, LAMA2, CBLB, VPS13C, GLIS3, ZFAND5, CAMKMT, PCNX1, TMEM245, TEAD1, DTWD1, SNX13, YPEL2, AUH, CD44, PTP4A2, KAT2B, TFPI, LNPEP, ERC1, LRRK2, FBLN5, BOC, MOB3B, MAP2K4, FCHO2, SLC38A2, STAMBPL1, TGFBR3, AKT3, SH3KBP1, NSD3, QKI, IGFBP4, FYN, FER, ADNP, SH3PXD2B, TAB2, TPRG1, GNG12, ARHGAP24, SMARCA2, RUNX1T1, AHCTF1, EXOC6B, TRPS1, ZC3H13, SLIT3, CARHSP1, PTPRK, IGFBP3, FUT8, FBLN1, SPIDR, PRELID2, VWA8, NDFIP1, ZNF148, STT3B, ANGPT1, RHOJ, UTRN, RBFOX2, RIPOR3, JUND, ALPK1, LARP1, SSBP2, CDC14A, XPO1, TNRC6B, ZHX2, PDZD2, SOX5, IFNAR1, SETD7, KANTR, TGOLN2, DCN, POLK, PARD3, IBTK, TTC21B, RPS6KA2, PTPRA, DOCK4, KIZ, FARS2, LARGE1, ATG7, FHIT, OCIAD1, ZNF638, MAP4K5, CBFB, SEPTIN2, DEPTOR, RAPGEF6, LEPROT, ADAM10, MYO9A, AP3B1, ZNF608, KIRREL1, AKAP11, NNMT, P4HB, MMP24OS, TBC1D15, UBE2G2, LAPTM4A, USP24, BACH1, TBL1XR1, ATXN7L1, RREB1, ARL8B, EPC2, PXDNL, MAN1A2, EDEM3, ROR2, UMAD1, YAP1, SMAD3, MLLT10, DEK, TTLL5, NCK1, FOCAD, ZNF655, ADGRB3, VIM, ACAP2, COLEC12, STRN, DPYD, VEGFD, BMPER, PCDH9, STARD9, SELENOM, PLCL2, PRR16, THRB, DGKH, PBX1, ABLIM1, NSMCE2, ADGRL3, STIM1, TWIST2, CYGB, SMAD2, TRAPPC12, ARID1A, GOLPH3, TIMP1, C3, SBF2, PTPRG, FILIP1, TLN2, TASP1, EPAS1, DMD, SPAG9, PHIP, MBTD1, ALDH3A2, TRAM1, UHRF2, FBN1, MAP4K3, CFD, PTGIS, NEDD4, ARHGEF10, VPS41, OXR1, LAMC1, SLC25A37, NIPBL, SFMBT2, UST, KLF9, SH3D19, ABCA6, PHC3, ATOSA, FAM110B, ITGA5, TMEM135, RNF180, MTAP, TPST1, PRELP, LDLRAD3, CORO2B, SVEP1, FNIP1, PLA2G5, EP400, ZNF652, ERICH1, RBM33, XRN2, KAT6A, CEP170, KATNBL1, BCAP29, GALK2, ANO6, NID2, DYM, DYNC2H1, SASH1, CDKAL1, DIXDC1, SLC2A13, DYRK1A, EPB41L3, RICTOR, CPNE8, GFRA1, UBE2E3, KIAA1328, ADCY1, ATF6, RNF13, GBE1, MAGI3, WDR7, ARID1B, ERBIN, RNF217, TRAK2, BBS9, BCL6, PMP22, RIC1, BMERB1, CYRIA, ALDH1A2, SLMAP, ACVR1, PMM2, FGD4, TRPM7, PRKAA1, TLK1, CALCRL, KANK2, ZBTB38, UBE2E1, NLGN1, FBXL17, AGFG1, EFHD1, FTL, CECR2, IGF2R, SQSTM1, ARHGAP29, IRS2, ATM, CADPS2, KCNT2, AFDN, KDM6A, MLLT3, EVC2, PCDH18, RARRES1, MBP, UBE2D3, LMBRD1, PELI2, NDUFS4, IL1R1, ZDHHC17, ATP11A, PID1, MAML2, PCNX2, EBF3, NFATC3, SNX29, GNA12, TANK, HDAC4, DENND1A, TCF7L2, SNTB2, EXOC4, GAB1, CGNL1, SRGAP1, N4BP2L1, RNF24, SLC30A7, MAPK14, MKLN1, NAP1L4, PIBF1, SEPTIN7, CEBPD, CD81, IL15RA, COG5, SIRAL2, MAN1A1, ARID5B, SERPING1, ST8SIA1, MBNL2, GNAQ, EBF1, LIMCH1, SLC9A9, SEM1, UBL3, RHOBTB3, NCOA1, ARHGAP42, HDAC8, PIK3CA, CUL1, VPS36, ABCA8, GRB10, STON2, HBP1, DCLK1, SPTBN1, STAG2, THADA, STX7, KDM7A, TCEA1, TPCN1, MMP2, PDCD4, RPS6KA3, OSBPL1A, ECPAS, ARHGEF3, USP48, ZNF521, EFEMP1, COMMD10, SMIM14, ANTXR2, EPB41L2, CATSPERB, NRDC, SCARB2, WWTR1, CXCL12, TTC7A, BCL2, GASK1B, CHPT1, HNRNPC, SLC44A1, SUSD1, RPTOR, ABLIM3, STAT6, ZNF493, MCPH1, BBX, LGR4, TGFBR2, QTMAN, CFLAR, SLC16A7, PXK, TRIM44, SCAF8, TIMP3, ACTR3, UVRAG, TBC1D16, KREMEN1, IMMP2L, ABCC9, NCKAP1, RBMS3, IFI16, GLUD1, TTC28, ZEB2, ELP2, ANKRD28, SPEN, FBLN2, PTBP3, DLC1, C1R, NR3C1, GSK3B, FBXL4, TUG1, ERI3, AFG2A, AFF1, YY1, JAG1, WASF2, LRRFIP2, PPP6R3, ZCCHC14, SLC40A1, NFIB, TNFRSF1A, BMPR1A, SSH2, PARN, SOD2, ITFG1, FRMD6, TMT1A, SELENOP, HYCC1, RANBP9, LEMD3, RAB18, ZNF451, TMBIM6, VPS13B, AP3S1, STEAP4, BRD4, SPECC1L, NFIA, ATF7IP, PTPRD, H3-3B, TBC1D22A, PCMTD2, MAP4K4, TXNIP, SPRY1, APP, ADCY9, HMCN1, ZBTB44, ARHGAP17, PKIG, TBC1D8, TMTC2, DCAF5, EMSY, CLASP1, KDSR, PAG1, KIFAP3, IKBKB, TRERF1, SLC25A13, USP32, MAP3K5, SCARA5, CSNK1E, CRYBG3, PRKAG2, PIKFYVE, SPTLC1, MNAT1, IGF1R, MAGI2, FAM20A, STAG1, ZMIZ1, TLK2, COL6A3, NEK7, PLA2R1, CERT1, DLG1, ARHGEF7, ADAMTS5, SLC25A12, FAT4, ATXN10, ZC3H6, ABL2, ARHGAP12, NOX4, MCC, KIF13A, MBD5, SUPT3H, ETV6, CCDC50, ZNF516, NCAM2, ANGPTL2, TTC27, CABLES1, FBXL7, SLCO3A1, NT5C2, ADCY3, PLCB1, EGFR, AMPH, FAF1, NOTCH2, FAM13A, XRCC5, LRCH1, ZNF385D, WDFY3, STK3, DENND4C, FBXW4, ZCCHC24, PRRX1, HTRA3, DOCK7, SUMF1, ARRB1, USP9Y, RTN3, CELF1, NLGN4X, ULK4, TNKS, ASPH, ZNF706, HM13, SPOP, NUCKS1, PDGFD, DIAPH2, RASA3, JADE1, IRS1, MGST1, PURA, ACSS3, OGA, GATA4, SESTD1, RBPMS, TRAPPC8, FBXW7, OSBPL8, ROCK2, PPP3R1, ELF2, PTTG1IP, SRGAP2, EPG5, VTI1A, ATL3, PTPN14, FOXP1, NCOA2, SMARCAD1, TBC1D5, SERINC1, NUDCD3, CD47, BACE2, C1GALT1, CCNH, PLPP3, PARVA, RNPC3, TMED10, TNS2, KCNMB2, RAB10, PAMR1, SGCD, NDRG1, NDUFAF2, SUCLG2, FGF7, PPA2, RSBN1L, C1S, INSR, PROS1, XPR1, HDAC7, TBC1D2B, FAXDC2, ZFP36L1, KANSL1, EP300, NBAS, KLF6, SPRED1, PCSK5, RB1, CTDSP2, UNC5C, TBCK, DDHD1, DST, STXBP6, CRADD, MAPKAP1, FOXN3, BNIP3L, WDR70, PCMTD1, RAPGEF2, LPP, SPOPL, TBC1D4, METTL15, CAMK2D, FMNL2, PHLDB2, TAOK3, SND1, HMBOX1, PDGFRA, WASHC4, PREX2, STAM2, ELMO1, VGLL4, ARHGAP26, LRRC8D, MBD2, FXR1, APOD, ODF2L, IL6ST, GPD2, ZNF462, TSHZ2, DDR2, LMBR1, CLSTN2, TRAF3, RBPJ, RPAP2, UBN2, ADAMTSL3, LIFR, VPS35L, PDSS2, CREBBP, GULP1, XYLT1, CSGALNACT1, CMTM8, ABCA10, MITF, EPS8, ZNF532, PLSCR1, PPHLN1, CYBRD1, IL33, LHFPL6, SPCS3, PIP4K2A, PLEKHA5, CHCHD3, AVL9, FAM193B, FAM193A, PRIM2, PDE1A, VPS8, KMT2A, SEL1L, PARD3B, MAP3K20, SGMS1, TMEM45A, ARHGAP32, TMEM14B, MXI1, FSTL1, CEP126, UBE4B, NAB1, EGLN3, THBS2, SEC24D, MDN1, ARHGAP6, CSNK1G3, VIT, SFXN1, RAB2A, CDK19, ECE1, PARP8, BRWD1, MARK3, RNGTT, GRK5, TIMP2, ALG13, NRIP1, SPOCK1, MYCBP2, C7, TMEM132C, RERG, EIF3E, SP3, IRF2, PPP2R2A, SYNE3, RFX7, APPL1, TCF7L1, SOS1, CNOT4, TASOR, GOLIM4, ITGB5, MGAT5, NEGR1, KAZN, ZBTB16, ATF2, TPP2, FAM120A, SHOC2, G3BP1, PUM1, SLIT2, ABCA5, REV3L, RBMS1, MYO1B, ZBTB20, SHPRH, C6orf62, DRC8, DEPP1, DOK6, PTN, EHBP1, PHKB, PJA2, DNAJC3, WRN, NOVA1, PRKCA, SFSWAP, OSMR, PTK2, GLUL, SNX9, MUSK, TBX18, UGGT2, CRIM1, PPP2R5E, PCBP2, TCF12, EIF2AK3, HIBADH, ARB2A, PAPOLA, FAM20C, TC2N, CREB1, DMXL2, ARFIP1, RGMA, PLSCR4, RERE, KCND2, NAV1, PLS3, ATE1, RB1CC1, NCOA7, KIF16B, SDCCAG8, RAB8B, BICC1, MCUB, SRPX, DPYSL2, TLCD4, KLHL24, PLEKHM3, CLIP4, ITM2B, PRRC2B, NUFIP2, ATG2B, PRKDC, RIN2, ABCA9, NFKB1, CDYL, MVP, PTPRM, PDGFRB, UBE2H, PHF21A, FMO2, LPAR1, TBL1X, ARNT, NAP1L1, TMEM131, RASSF8, INPP4A, BTRC, BNC2, STK38, MAST4, ERCC6L2, FOSL2, CCBE1, FOXO3, GPHN, CMSS1, TMEM123, EBF2, RFTN1, RYK, PDS5B, ARHGAP5, CREBRF, TXNRD1, CUX1, GALNT15, UBR3, PRKD1, MEIS2, IGFBP7, CD34, ZFP36L2, GALNT2, PPP2R5C, KDM5D, KDM5B, KSR1, GPX3, FTO, IGF2BP2, EIF3H, LAMP2, SNX1, PIK3R1, UGP2, ST3GAL5, DIS3L2, C1orf21, FNDC3B, RSRC1, UBR5, SLC25A36, MAP2K5, USP3, MLLT6, TRIM2, ADAMTS2, EPB41L4A, RC3H1, KANK1, ARIH2, USP22, SRGAP2C, PICALM, CNTLN, WAC, ARID2, ZFPM2, SNED1, C1RL, KCTD3, SNAP23, TCF4, NPEPPS, ADD3, CDK14, MECOM, ZNF407, SMYD3, CARMIL1, FOXP2, PHC2, STRN3, CELF2, SNTB1, SCFD2, HSD17B11, SETBP1, TMTC1, ITGBL1, HIVEP1, MBNL1, MED13L, CTTN, STAT5B
